Source: Rummagene, which extracts columns of genes from supplementary tables. Genes are given as human symbols even where the study used another organism, and not in the table's order.

Genes (5): IL15RA, KIR2DS4, OAS2, OAS3, TRIM5
Column: BMRI2016-2742648.nxml--Gene
Caption: Analyses were then performed to identify potential correlations between SNPs and disease progression (**Table 4**)  Correlation between disease progression and SNPsSeqTRIM5CCOAS2OAS3GAGGKIR2DS4IL15RA

Paper: PMC5165134
